Gene lists read by software from the paper's tables and supplementary files (Rummagene). Names were converted to human gene symbols, whatever the organism studied; row order is not kept.

Genes (2456): SLC16A1, CORO2A, PRSS8, RELA, SIK1, TUG1, PDIA6, B3GALT6, SEC16A, ANKHD1-EIF4EBP3, OSER1, RPL19, TUBGCP2, SF3B6, VPS26C, RNF24, MRPS5, SAP30BP, HLA-C, PSMD5, OAS3, ZBTB6, YWHAH, CHST15, TIMM9, FZD6, LDLRAP1, DUSP10, TMEM167A, TESMIN, RIN2, ZFP64, RPRD2, ALG2, TLK2, SMG5, DVL1, CNOT6, AMOTL1, INTS5, HS3ST1, PERP, PRRG4, BNC1, PDF, MAP3K4, GRB10, KRT16, ZNF827, VPS33B, DEPDC7, PVR, ACTN1, SPTLC2, HRCT1, SLC2A1, ADGRL1, RPL23, CYSRT1, UBE2G1, SLFN5, ARHGEF4, SLC39A9, S1PR5, KLF4, MED7, RNF19B, VSIR, VCF1, DDX3X, CWF19L2, WDR59, CIAO2A, ZNF639, CLP1, PTPN1, RB1CC1, SELENON, CITED2, SNX11, CERCAM, TSPYL2, ANXA1, AP5Z1, TMEM267, SERPINH1, CDCA7, SLC25A24, YY1, PPAN, NOTCH1, SMAD3, HBEGF, BAHD1, PHLDA3, SKI, UBIAD1, IFIT2, TPM2, LRRC8E, DGCR2, UPF2, CTSH, CCDC25, SESN2, MRTFA, HINT1, GIPC1, FOXN2, AMIGO2, NCOA7, SERTAD3, DDX47, CNIH1, SKIL, TANK, TSC22D1, EDF1, CEBPB, GAA, EDARADD, EHD2, IER3, EIF4G1, MPDU1, TM4SF1, RSAD2, ID3, GLB1, BIRC3, IFI27, HS1BP3, ABHD2, JUN, FKBP5, KRT15, TMEM186, CDK5RAP2, TMEM87A, WASF1, SETDB1, IL1B, ZNF221, HEMK1, TGIF1, TUBB6, SURF4, CLCN7, NFIA, KHDC4, MYO10, TMEM14C, CCNDBP1, TENT5B, MPPE1, METRN, RPTOR, ARFGAP1, RFC1, AHCTF1, ZNF106, PPP4R3A, CNPY3, KCTD15, S100A2, TAP1, ZNF700, TRIM41, TIMM21, GNPAT, NDUFS5, ABHD10, NR2F2, PYCR1, SLC25A29, ZNF148, PUM2, MAT2A, MMP14, ZNF496, TMEM260, TRIM16, MRPS30, KRT17, USP53, UBN1, AGAP3, SLC7A11, QTRT1, CFL1, PUS1, DNAJB4, NFE2L2, YDJC, RPS4Y1, CDC37, MRPL14, CYB561, YTHDC2, SNX33, DYRK1A, VCAN, PHGDH, GATC, GRHL2, SENP6, GTF2F2, CAMLG, PDIA3, RELB, SEC23A, MAGOH, GNA12, SET, KLF3, SACK1A, TOMM5, CUL4A, HYAL2, SLC20A2, TRAF7, DDX54, TARS1, SIGMAR1, ADGRA3, RNF40, LTBR, AHDC1, EFHD2, COL4A1, MRFAP1L1, JARID2, PLCD3, ZNF768, MRM2, AARS1, REPIN1, PPP3CA, SHARPIN, ASB13, HERPUD1, TMEM263, ZFAND5, MAN2A2, NINJ1, RREB1, GALNT7, VEGFA, SRA1, GLG1, SAR1A, CALM1, FANCF, USP54, CAPZA1, RBM48, KDELR1, CYTH2, CDC25B, MX1, TGFBR2, CNBP, KRT14, RFX7, DBNL, RBM12, EIF3D, BRD8, CCSER2, PSMA4, GMPR2, FAT2, SLC3A2, GLS, PRKCSH, ZNF318, ST6GALNAC2, SIPA1L3, F11R, CCNT2, FAM32A, NRIP1, VPS72, RIT1, ITPRIP, ZNF687, CRB3, TRIM24, TSR1, NDUFA2, BRD2, EVC, ADIPOR1, ZBTB1, IGFBP7, TMEM167B, PRRC1, MSH6, DDX5, LARP4B, SRP19, CCDC97, MESD, MAFB, TTC4, NFYA, SMU1, INTS15, EMC6, ENO1, IFI16, TRAPPC1, TJP2, GAB1, NFKB2, LONP1, ZBTB25, ETS2, EXOSC6, CRTC3, RAD52, SLC35E1, PHC3, MYL6, RPS29, BCL10, HERC6, RPL13, UBE2V2, IL15RA, POLI, IGF2R, TCF25, CAMK2G, RPL29, RSL24D1, TREX1, HERPUD2, PPCS, RAB11FIP3, SOCS6, PLEC, VOPP1, ADNP, ZFP36L2, C1orf74, IGFBP3, BAX, RPL30, TNK1, RPL27, ZFP62, PARP6, BAZ1A, MAP3K14, ZNF609, USP38, AGPAT2, HSPA13, JAG2, ZNF503, DNAJA1, LPCAT1, NHSL3, CPSF6, CAPZB, COMMD6, SH3PXD2A, TAB2, KEAP1, RCCD1, TAF1D, ZNF12, USP4, MCM4, ETFB, LONP2, CREB1, BAG5, TNFSF10, DNAJB11, FANCL, ENTR1, MSANTD3, TNFRSF21, STC2, GDF15, MGME1, TLCD3A, TRIM25, PITX1, RRAGC, ZNF562, MOB2, IL18, SYAP1, PIP5K1A, TRMT6, CDC42EP2, HSPA12A, ENTPD6, COX7A2L, UTP3, RBM15B, TNFAIP2, ATP2A2, SGTA, DNAJC10, KMT2B, TMEM123, SLK, RNF167, CORO1C, CTSA, C11orf68, DDX56, RBM17, ZMYND8, RPS13, TRIM27, MAL2, DMKN, ATG101, HNRNPF, URM1, MEPCE, SMAD6, RNF114, SPINT1, B2M, POLG, SAA1, HRAS, IGBP1, TMEM44, ATP1A1, KANK2, COQ9, CHCHD1, CENPI, DEGS1, MBP, METAP2, NXT1, BCAM, AP3D1, DERL1, ALDH1A3, ARPC5L, GPR107, RAET1E, CREG1, EFCAB14, UBE3A, SNU13, YTHDF1, THBD, PIAS4, KANSL1L, AKAP13, XYLT2, RPS8, ITGB4, KIF13A, FKBP8, ELOVL7, SNAI2, MPLKIP, LPAR1, TGFBI, DYNLRB1, DHX40, COL4A5, NOL6, PMAIP1, ATF1, RUBCNL, ANTXR2, SS18, GRWD1, SF3B3, CYP1A1, G3BP2, XAF1, ABCC1, PAFAH1B2, HLA-F, NTF4, C6orf62, COQ6, FOSL1, ZNF41, ZNF354B, FHL2, ZBTB7B, RAB9A, NDUFA7, HSF1, PPP2CA, SRC, WBP2, BLVRA, OAS2, DSE, RPL8, FBXO38, OTUD4, ARPC2, COL27A1, HOXA11, DDB2, S100A14, LY6K, SMC4, FDPS, UCK2, ERBIN, NNT, PIGY, ATF6B, MMP28, TCFL5, PDIA4, CHMP1A, MCM7, TMEM205, SLC19A2, ABCF1, MYL6B, SEPTIN7, ERGIC1, URB1, RRBP1, IFI44, ADSS2, THBS1, SMIM14, ANKRD33B, GUCD1, SLC7A5, C1orf116, PUF60, ITGB1, RND3, RPS18, RPL35, ENG, INTS14, PHAX, C1QTNF6, SULF2, ZNF606, ZBTB7A, GUK1, MRPL44, LDB1, LARS1, MAFK, RPS5, CHAF1A, BZW1, SURF1, MYL12A, LY6E, TRAM1, TIMM13, WDR6, GEMIN4, KNSTRN, C1orf52, KLF6, H1-10, CHMP2A, USP3, TMBIM6, TNFAIP3, SPIN1, TMEM127, ZKSCAN5, SREK1, SNRPA, NSD3, PKD1, SH3PXD2B, ANKRD29, ATG12, FBXO5, BDKRB1, NIPA2, TMEM41B, GBP1, BARX2, DDX20, IGSF8, FUT3, HJURP, TRIM37, NDUFB4, TP53RK, SLC16A3, ERH, RPL37, S100A9, KIAA2013, PHC2, IFI30, GTF2A1, CDH3, RHOA, SSU72, PPP2R5E, GSS, ZNF281, E4F1, RAP2B, PTDSS1, PDCL, PTTG1IP, RPS10-NUDT3, ABHD12, TEX2, IFITM3, BABAM2, KIAA0930, SLC44A1, EVA1C, PEDS1, GBA2, EID1, RBCK1, SLFN13, RELL1, SMC2, MAPK12, MTERF4, WBP1L, RHBDD1, GNG12, EIF4EBP1, MRPL37, IFIT5, IDH3A, IFI44L, VDR, APEX1, MAPK1IP1L, DNAJC5, SPTLC1, APPL2, STMP1, SLC38A12, GALNT2, DENND2D, CCPG1, ENSA, PDIK1L, SIAH1, TRIM56, PTPN12, CD44, ATP2B1, PTCD3, SPOP, FAHD1, GSN, ZFP36L1, CPD, RNPEP, NT5C2, LPAR3, MARCHF7, HSPA4L, SLC7A1, ZDHHC3, LRATD1, SSR2, ZDHHC8, CSF1, CDYL, ASAP1, TIGD7, DYNLL1, EIF4B, VANGL1, ZNF823, TLE5, PLXNB2, MTNAP1, AOPEP, PCNX3, BRD10, SRF, C14orf119, ZNF84, MORF4L2, HR, DDX18, XBP1, DNAJA2, RNPS1, CCDC80, OAF, GFOD1, DRC4, LRRC47, RUNDC1, SRP14, MPZL1, IRX4, RNF187, CST3, ADNP2, CDK17, KLHL42, IFITM1, RAB10, ASH1L, AAK1, PTPA, PSEN1, GNAI3, DELE1, PAAF1, DRAM1, SAA2, ATRAID, DIS3L, LMBR1, GPSM3, SERPINB13, KNL1, TGM1, LSM10, LAMB3, TPT1, LTB4R, CTNNA1, RAE1, PFN2, ZBTB35, HLA-E, DST, PTMA, RAD50, CELSR1, TRIB3, RBL2, SOX4, JUNB, LAMC1, SLC39A7, HARS2, SRRM2, RAB32, MBD4, P4HA1, SH3BGRL3, EIF3E, PPP1R15A, PDS5A, ZNF839, BLOC1S2, TNFAIP1, BBX, AP2S1, NT5E, ZNF367, ZNF274, CDC42BPB, SMG1, ZNF672, DBNDD2, FAS, SCP2, CIZ1, PAF1, LAMP2, KIDINS220, ZC3H7B, CUTA, GSR, COX5A, NAB1, CALM3, NAPA, MINPP1, RPL36AL, MARK2, COL17A1, NETO2, GNA11, GPAT4, DTX2, MICAL3, RMI1, VPS25, PODXL, NOP10, LAMP3, TXNDC12, ZMYM1, ARL4D, WHAMM, YOD1, SPTSSA, CBY1, CDCA4, G0S2, NDUFV3, ITM2B, ZNF460, KMT2D, MAML1, RNF113A, PTGR3, CD70, TPBG, COG8, FBXO7, CACUL1, COX6B2, SPATA20, CEP170B, NAA25, CHMP4B, MAPK13, LMAN1, RALGAPB, REXO4, FBXW2, SYNCRIP, PLOD3, B3GNT2, CDV3, POLR2H, HMGN4, RHBDF1, MCL1, SOD2, ARL10, GBP4, CDC42SE1, MKNK2, UBA6, MYCBP2, PPARD, MRPL46, BRD3, DCTPP1, INPP5D, ARHGDIA, RRM1, P4HB, KANSL1, PTP4A1, PXDN, TGFA, GJB2, TRIM5, SERPINB5, BET1L, PPT1, CAPNS1, ATMIN, ZNF146, GBP3, CYP1B1, CYB5R3, RPLP1, SLC39A3, EPCAM, AP2M1, SMC6, TUBB4B, TCERG1, AIFM2, GSTP1, WDR75, MYH9, ARHGEF18, SETD3, ESRP2, CASP9, PYURF, OGFR, CTSC, RETREG1, USP1, PAPOLA, CELSR2, C17orf100, CARHSP1, ITGA3, IFIH1, PER1, LRRC8A, TMEM41A, KLK10, A4GALT, PRPF31, PEDS1-UBE2V1, TRIP12, SMCHD1, PPP2R5A, PRKAB2, ISG20L2, CAST, HEXIM1, ANKS6, SECISBP2, RAD9A, SLC25A32, HES2, GGPS1, RAB8B, ZNF416, PCED1A, DGCR8, SLC12A8, ZRANB2, URI1, ZNF605, C6orf132, TMEM250, ELFN2, KIF5B, RLIM, NDUFB6, RRS1, TBC1D14, SURF6, RRM2, METAP1D, SCOC, PLPP2, PRMT2IP, BRI3, HSP90B1, CLIP1, RNF26, SERPINA3, STT3B, STAT1, MTX3, MPZL2, CPTP, CENPO, ADAM17, PCDH1, ATP6V0E1, STK38, HDGF, ESD, RGS10, RPL28, TEF, USP16, LRRFIP1, ANO9, HLA-B, PRRC2B, ZHX2, BEGAIN, EIF3A, B4GALT2, PAN3, RXRA, PRICKLE3, RALGPS2, PLAU, NELFB, LMAN2, RNF145, ZNF83, TRIM38, THSD1, RAB40C, STAU1, IRF6, ZNF133, FURIN, TINAGL1, C11orf24, PSMA6, PLEKHM2, CFAP97, CDCP1, ALDOA, GAS6, AMMECR1L, ZNF837, C5AR1, COX14, AKIP1, UQCR10, HM13, MED9, AGPAT5, GOT1, NLN, SLC37A2, SHISA5, ADAM10, ERICH1, DCAF10, CDK9, LRRC8D, CEP192, UTP14C, CCDC50, TNIP1, PIK3IP1, RAB5IF, ANKRD11, STRN3, ID1, TIGAR, NAT10, ZNF75A, COMMD5, LRCH1, ECE2, ATP5PD, TRIM32, FOS, SAMD9, CEP250, ZKSCAN1, RCL1, MRPL17, ARHGAP29, RPN2, TMX1, LENG8, MAPK3, CUL1, ZNF462, GTPBP2, LRRC41, PMPCA, CDH1, PPP4R1, SRSF6, YWHAG, RAC2, ALDH6A1, TRIM29, SH2D4A, ZMYM4, TRIB1, KCNG1, KLF13, CCNL2, RAB3GAP1, FUCA2, TGM2, FAM120AOS, NRAS, MYBBP1A, TM9SF3, GOT2, ZC3H12A, LAMTOR1, DNAJC1, MOGS, COQ4, DUSP1, AMOTL2, KTI12, SREK1IP1, SPTBN1, NEU3, FASTKD2, UPF1, KDM4D, SLC25A11, ALS2CL, KIAA1191, CSNK1A1, OGFRL1, EIF1, ALMS1, EGFR, BAIAP2L1, SLC25A46, RNF152, CMPK2, FAM234A, BIRC2, H1-0, C3orf38, CCDC85C, SPIRE1, HNRNPH1, PCYT1A, RPS14, STING1, DDRGK1, NUP98, LGALS1, DESI2, WARS1, NCOR1, TMEM60, MYO1C, NBN, CAMSAP1, NDST1, GALNT12, LRCH4, ZNF317, TMEM203, USP21, C9orf78, PPP2R2C, BRWD1, ZBTB34, COA3, PBRM1, GID4, CTTN, GTF2IRD1, STIL, RNF44, YTHDC1, SLC66A2, EEIG1, UBE2R2, FEM1B, ELOA, TNS4, MRPS22, POP7, PLEKHG5, PLCG1, WEE1, CAMTA2, MCU, ZFX, FBN2, NAP1L4, MED21, HES1, SEC11A, RILPL1, ATG4B, CDC34, NDUFV2, TES, TMEM126B, GPX3, YIPF3, SRSF5, TRUB2, HSH2D, TOR1A, SF3B4, BASP1, ANP32B, VEZT, ATF4, NOM1, CSTPP1, MYC, ADAR, DCLRE1B, TUBGCP6, SIX4, PTPRF, CSNK1E, USP22, SLC30A5, TMSB10, DUSP22, RIPK4, CPSF7, DAB2IP, S100A16, ARHGEF16, AHCY, SETX, C19orf33, EP300, DDX17, BCL2L1, TNS3, EEF1D, MTG2, DDA1, UTP4, DEXI, FLNB, RPS6KA4, DAZAP1, USP9X, FOXK2, ZNF703, ADGRG1, LMF2, PGRMC2, NISCH, MNT, SLC38A1, SRSF1, PLAT, MED18, URB2, MFN2, ARID2, GOLGA3, ATP5F1B, PPIF, ANKRD9, DEAF1, SMURF1, TSPYL1, ERP29, AHNAK, MARVELD2, USO1, TAX1BP3, DNMT1, KBTBD2, SPINT2, SAR1B, RNF139, RING1, ABCG1, PSMB5, FBXO6, TRAPPC3, EFEMP1, SSH1, MINK1, GOLGA4, LARP1, F2RL1, CISD1, KHDRBS1, TSPAN18, EXT2, TGFBRAP1, SERINC5, VPS28, MRPS21, SLAIN2, QSOX2, TMEM185B, OAZ1, MSANTD3-TMEFF1, ZNFX1, LDHA, FRMD8, LITAF, CDC50A, ZFP30, VEGFC, PATZ1, RUSC2, SLC71A2, TUBG1, DTYMK, CUTC, TRAF3, ZNF117, METTL14, ISG15, RERE, WDR82, MANEA, ARF6, CCDC59, DOCK5, CRKL, S100P, FBXL5, DMPK, RNF216, SRXN1, PROCR, ANKHD1, PDAP1, PNRC1, SACM1L, MYO1E, CLDN4, BDKRB2, ATPSCKMT, ILF3, ABCA1, FLYWCH1, APRT, ST14, PPP3CB, TBCC, MIEN1, BEX3, AKT1, DUSP5, AKAP1, PLEKHG2, CAVIN1, AJUBA, BAZ2A, SLC35H1, XPOT, RPP14, FBXO30, CYP2J2, METRNL, IFIT1, EIF2A, MAZ, RNF213, TFAP2A, RPL36A-HNRNPH2, EFNB2, CXCL8, ZNF410, PARP14, OGA, SLTM, TYMP, ZNF263, BMP1, SEC61A1, APLP2, PTPN3, OSTC, PAQR4, UBAC1, CCDC86, EHD1, TMEM184B, MDM4, MAST4, TMEM222, ZCCHC10, PLXNB1, C1R, INPP1, RPS24, PABPC1, KDELR2, PPP2R1A, PSMA7, GPC1, KLHL24, SNX12, TIPARP, SERINC2, ADRB2, PGAP4, LPAR6, TRIM22, EPRS1, KRT5, DDX60L, SRSF11, ETF1, XPO5, EXOC8, STK17A, SEL1L, NR2F6, CCNI, ZSWIM8, FAM241A, CAV2, MAPK9, PARP10, LMNB2, TYSND1, MGAT1, PFDN4, NFIX, SOCS3, EEF2, BAG6, ANKRD13A, MID1IP1, TSC22D3, PPP1R11, MN1, CLASP1, CSTA, ZNF549, SLBP, CNOT3, NCBP2AS2, CDC42SE2, DNAAF2, DCAF8, CTBP1, ADRM1, CALU, KLHL22, PRKAB1, SLC25A28, MED23, CDT1, CABIN1, HK2, UBE2V1, ZDHHC7, PMM2, NUCLEOLIN, SERPINB7, PPP1R9B, GATAD2A, NAA15, CARS1, GRINA, ARSI, DPM2, UBXN6, RABGAP1, FAM53C, NCK1, PTGER4, NT5C, ZNF589, YWHAZ, RTL8A, PCNX4, PSMG3, PARP9, SPOUT1, CCDC14, C8orf76, VPS39, KDM6B, HEXB, KRT86, VAPA, SH3TC1, TMEM201, TSPAN14, ATG5, SEMA3F, LARGE2, MYOF, KDSR, HIF1A, RTN3, NIPA1, CNOT12, MELK, UBE3B, HAPSTR1, COPS9, RCC2, VCL, CANX, CRTC2, MPZL3, NUP62, PPP1R14C, MBD3, ZNF207, CCDC9B, ARMCX2, KCTD5, CYBC1, LMAN2L, KCMF1, PDXDC1, NUP133, ATL2, TRIM7, CAPN1, GEMIN6, VPS18, ZNF28, MRPL57, IER2, DLG5, SOX9, TMEM184C, CLDN1, ABRAXAS2, FCHSD1, FAT1, TIAL1, RPP25L, IRX2, DUSP7, FLYWCH2, POLE, TMEM268, TRIM21, EPS8L2, DCUN1D5, CCNQ, WDR47, RDH14, NIF3L1, SCAMP4, ELF1, BLCAP, MTHFD2, EIF3B, BCL2L2-PABPN1, IRF9, RTN4, ZNF189, FXYD3, PIM1, MRFAP1, PHPT1, MTCH1, PABPC4, CCNO, MAX, RRP1, RPS12, RSBN1L, PFN1, ASCC2, EMC4, P2RY11, DUSP6, H6PD, FBH1, EPAS1, RPS11, EBAG9, IL4R, PGK1, LARP6, ACTR2, UQCRQ, IFNGR2, RPP38, HCFC1R1, PPL, SPAG5, UNC45A, TRPC4AP, CCND1, C5orf22, PSMD7, NDUFAF1, DYNC1LI1, DUOXA1, NT5C3B, PRNP, ZC3H11A, ALCAM, RALB, TACSTD2, HIVEP2, TLE1, WTAP, KRT6A, ATXN7L3B, EXOC3, KLF5, YTHDF3, RGP1, PHLDB1, PPP2R2A, EIF4A1, BCL2L13, RAB35, MYNN, SYVN1, NECAP2, ADO, GATA6, CNN2, NEDD8, ARAP2, WDR5, SLC39A11, HELZ2, KCTD1, ECT2, MAP4, CRCP, LAMA5, IPO8, PMEPA1, EIF6, ZMIZ2, ALDH3A2, CHPF2, MSL2, NKAPD1, JAGN1, EIF2S3, FRAT1, EXOSC2, DDR1, FAM111A, HNRNPA2B1, SETD5, MCAM, MUL1, HNRNPH2, NAV2, RPS25, DLG1, ABTB3, RAB12, LEMD2, SLC50A1, KLF16, TJP1, COA4, MKI67, CD59, GNAS, ATP6V0C, LSS, HNRNPA0, LTBP3, STRIP1, MDK, CD63, TM9SF4, SON, PABPN1, TFEB, MICALL1, PCK2, ATP6AP1, SDC1, RPS10, FASTKD4, NTN4, PRRC2A, RASSF7, GOLM1, PRRC2C, ACTB, MDM2, GPBP1, INPP5F, PPT2, AFG3L2, APP, SLU7, GSTO1, EHF, GPR68, ESF1, TRAF4, MCMBP, BTG1, SLPI, PHACTR4, SS18L1, NBL1, MYO1B, CYB5B, FBXO42, TMEM97, TIMM10B, SNRPC, CCDC71, FOSL2, SNN, TTI1, EIF2AK4, FERMT1, EXOC7, PGM2, SDC4, NUP43, SRBD1, ITGA6, ATL3, NXN, GRN, MED1, RAC1, SRFBP1, WDR12, SECTM1, CDK12, PHLDA1, HMGXB3, TMEM42, RPL26, BLTP2, IFNGR1, ZC3H15, DTX3L, SNX13, HIGD2A, SF3B1, ZRANB1, OAS1, CLPP, RPL13A, TIMM50, FAN1, SPPL2A, PABIR1, TADA2A, EPB41L1, TMEM245, NT5C3A, SP100, HNRNPC, SP1, LRP10, HYAL3, TMA16, IRF2BPL, PTK2, KCNN4, ADORA2B, KLK7, RAB34, RPL38, ZBTB38, BTBD1, KRT7, PI4KB, ERLIN1, MTUS1, SLC25A3, SLC1A5, RIGI, OASL, CHUK, APOL1, ARF1, HDAC7, CMTR2, PDGFA, MATR3, PRDM4, DHCR24, CD164, RASSF3, STMN1, DUSP14, PLK2, ABL1, SIRT1, KLK9, GHITM, CHMP1B, NIBAN2, COLGALT1, AP5B1, CDC37L1, NECTIN2, CENPB, ZNF32, MEAK7, MYL12B, CEBPD, SAE1, NOTCH3, MARVELD1, ST6GAL1, CSRNP2, METTL26, FGFBP1, FLNA, ODR4, ARMC7, BTBD6, APBB2, GJB3, NFS1, SMIM7, LOX, STK38L, C6orf89, PPP6R3, CSE1L, GLOD4, NME4, PRSS23, HOXA7, CANT1, MTG1, DARS2, TIMP3, CLIC4, TIMM23, CD276, PRORP, TAPBP, LZTS2, ANKFY1, SLC44A2, PPAN-P2RY11, ZNF581, DCTD, SIN3B, XRCC1, FPGT, FOXK1, ALG12, GJB6, PKP1, ANKZF1, ZMYND19, DDX11, YARS2, ERRFI1, FARSA, UMPS, AQP3, APOL2, RRP1B, MXRA5, CTSB, TDP1, CPNE1, MTRFR, TNFRSF12A, CLIP2, LAMC2, TRIM44, PROSER2, PTGES, SLC25A37, RO60, CCT6A, TMEM11, ASF1B, EIF3I, SEMA4D, VPS35, SEMA4B, SLC25A39, RPUSD2, PEAK1, CREBZF, GOLGB1, PPDPF, SCAND1, CDC5L, CHMP7, PILRB, SSB, ARHGAP5, WDR5B, MIF, SAMD9L, PLEKHB2, LIMK2, FAM174C, ATF7IP, RALGDS, TMEM38B, MICOS10-NBL1, ENTPD4, FHIP1B, CUL9, F3, MTA1, DHRS3, NUDCD3, FDFT1, RHOB, FAF2, LDB3, EHBP1L1, PLSCR1, ARV1, PNN, TMEM192, TSKU, LAMA3, DNAJB1, IRF2BP2, CIMAP1B, PLEKHG3, COL5A2, DDIT4, SLC25A38, PCBP4, RAB1A, HCCS, MIDN, ZNF862, S100A6, MAP7D1, BST2, MAD2L1BP, GGNBP2, TCF3, TOPORS, BCAR1, BAMBI, CEBPG, COA7, SSH3, IMP3, U2AF2, MAP2K3, FKBP9, HAS3, IGF2BP3, MARCKS, CAMK2N1, FRMD4B, IL1A, RPS19, SLC35A5, NRBF2, NDUFS4, TMEM259, RAB7A, RTF1, UXS1, PSAP, OLFML2A, C1GALT1C1, LSM8, HOXA9, DAP, EIF3G, RPS15A, SOWAHC, CKAP2, EHD4, ZSWIM6, KIF23, UBXN4, FRMD6, NTMT1, CAPN2, CCNL1, GNA15, SERPINB1, MRPL41, STEAP1, EXT1, RANBP3, EXTL3, MECOM, ZNF282, STX16, TAB3, UQCR11, THEMIS2, RNF146, SUN1, TMED2, PRPF8, NECTIN1, GNL3, ARLN, ZFP36, COA1, RPL36, CHTF8, PGM1, NIPAL4, FDX2, CABLES2, NT5C1B-RDH14, RPL11, CCNYL1, ZNHIT6, CHSY1, MAPKBP1, CA12, LAMB2, DDX6, TMUB2, MAEA, AGRN, RHOD, TMEM9B, DRG1, ZDHHC5, ARRDC3, PLOD1, ALG11, SNRNP40, ITGA5, USPL1, CKAP4, RBM23, ATP5IF1, TRIM8, TSPAN17, AFF4, POLR1F, VEGFB, PTGS1, RAB3IL1, CHKA, KDM2A, RSL1D1, NAXD, ZNF121, OGT, BAG3, TRIAP1, TRMT44, TRERF1, TTL, TANC2, LTBP4, APH1A, AK1, ATF5, MLLT6, KANSL3, IREB2, IQANK1, ACTG1, LEMD3, ZMYM6, TAF5L, SIRPA, UBQLN2, PLXNA2, CHST12, FAM43A, TAF1B, HSPA5, SLC25A5, SCAF11, SLC20A1, ARFGAP2, TNFRSF10B, TASOR, DCBLD2, TEPSIN, MTDH, BHLHE40, KDM5B, CYP4F11, NUPR1, NFKBIE, RAB38, PCBP1, MCAT, RICTOR, CFB, NUDT2, ARL2BP, EPN1, CBX4, IFI6, TUBA1C, IFRD2, AFAP1, PKP3, CDS2, CALR, TSG101, UQCC1, WDR1, AP1S1, RPS23, NUFIP2, PRMT6, ANKRD40, VCP, STARD7, NUP214, LRRC8C, SUPV3L1, B4GALT1, NHSL1, HMGN3, ARPIN, RPS6KA3, HS2ST1, YTHDF2, PRDX5, CD58, SNW1, SLC11A2, MTERF3, HAPLN2, DAG1, AZIN1, SIAH2, TUBB, FEM1A, MRPS15, N4BP1, MTMR10, DDX42, XRCC5, DAXX, CSNK1G3, PTPN18, CD24, FHIP2B, SLC1A3, LRPAP1, TRIM26, XPO6, LAMP1, NCBP1, GPATCH2L, TGOLN2, PML, TMBIM1, MYDGF, ANKRD10, TSEN34, MTRR, IER5L, RPL37A, MTCL2, TAF7, TMEM132A, ABHD5, DUSP4, CBR1, SPART, MYO18A, TMEM51, ECE1, TAF11, SAPCD2, HSPD1, PHKG2, SUPT16H, CETN2, NMT1, PGAM5, RALBP1, HUWE1, SPEN, CTSZ, ZFHX3, C5orf24, PLPP5, LGALS3BP, IRS2, PHF12, GSTK1, NFIL3, NUB1, TAF8, MRPS2, CALML3, MFAP3, CIAO1, PHRF1, ZCCHC7, ATF6, MAP4K4, GOLPH3, MANBA, SLC10A3, SUB1, REST, TRADD, RYBP, TBC1D2, HOXD9, CDC42EP3, AHNAK2, SACK1H, LCN2, MAGEF1, NFKBIA, HDHD3, BBC3, DNAJC25, CYB5A, C19orf53, BBLN, ZNF782, SF1, TCF20, FBRSL1, UBE3C, BCL9L, LYRM2, PRSS12, INPPL1, ZNF554, TOR1B, CREBBP, UBC, TIRAP, TRIM47, B4GALT5, ASB6, H2AZ2, TSC1, NDRG1, NFATC1, SENP5, ATXN7L3, RAD23B, PPP1CC, SCO2, COG2, DSG3, MTMR1, PPP1R15B, CARM1, YWHAE, SFPQ, ZSWIM1, NDFIP1, TSC22D4, DUSP3, TOR3A, POGZ, ZBED2, RAB14, HILPDA, JUP, USP40, PET117, GALNT11, RNF168, AAR2, DSP, RUNX1, CNOT1, SAMD1, ANXA11, TFDP1, CTNND1, WLS, TALDO1, ELF4, FAM20C, SAV1, ADPGK, DUT, SFN, CSDE1, H2AX, PDPR, HERC5, OXSR1, KPNA3, ZNF510, ZNF787, CSK, ENTREP3, DNM1L, PDP1, NCS1, PURB, ACTR10, PFKFB3, INPP4A, CHPF, LRFN4, INF2, CDC42EP1, CLMB, FAM222B, CTSD, CHAF1B, HMGA1, NDST2, PLIN3, PANK2, DOLK, EPHA2, B3GNT5, KPNA1, IL20RB, RAB5C, UBE2L6, PPP1R18, NPTN, UBE2H, MX2, PSAT1, ANKRD28, SLC25A43, DCTN2, ATP1B3, NOTCH2, SPG7, RDH10, RBM22, MAPKAPK2, TIMM17A, CTBP2, NCEH1, SERPINB2, DDX23, AFAP1L2, KHNYN, USP14, HNRNPUL1, NPLOC4, PHIP, H2AJ, SUGP2, PPP1R26, UTP15, CLEC16A, VKORC1, NR1D2, PDCD11, CAV1, TOLLIP, IER5, VMP1, DDX41, DIDO1, FLAD1, OTULIN, TM2D2, UBAP1, CNDP2, IFT20, JAG1, JADE2, NPDC1, CDC42EP4, RPSA, HSPG2, HTRA2, MTSS2, IFIT3, TMEM115, ASNS, TATDN2, MSH3, IP6K2, C1orf122, PTGFRN, GNB1, CHD8, CLNS1A, NGFR, SCNN1A, ZHX1-C8orf76, CLPB, DSTN, GID8, SLC38A2, ADARB1, NGRN, CNIH4, NCOR2, GARRE1, DHX36, RUFY2, KAT5, BSG, S100A8, RNH1, SYTL2, PTBP3, POLD2, FKBP10, ZDHHC6, DROSHA, IMPDH2, PLEKHF2, F2R, ZNF852, LRP11, EGR1, IVD, RPS16, ARIH2, CDKN1A, CNOT8, TTC1, RNF126, RAB8A, SETD1A, STK35, SEPSECS, MRPL34, RMI2, EIF4G2, ZNF559, EPB41L4B, COPS2, FN3KRP, LRATD2, APMAP, STAT2, PAQR7, SF3B2, RHEBL1, FRYL, ARK2N, ICMT, CMYA5, OGDH, MSTO1, NSD2, NRARP, SERPINB6, KLK5, CTNNB1, C6orf47, MR1, TUFM, TMEM129, POLR2D, DLX3, ARIH1, KXD1, TXNIP, MYO9B, DSN1, OST4, HES4, ZBTB4, AHR, ZNF331, C21orf58, TGIF2-RAB5IF, ABHD17C, KCTD11, CBS, RHOV, MAPRE1, ZCCHC8, IGFBP6, PSME3, CSNK1D, EMC2, SHROOM3, PGAP1, FBLIM1, P2RY2, NFE2L1, CHTOP, ZNF484, EIF4A2, ELF3, LHFPL2, PYGB, POLE3, ILRUN, MET, RNF41, CD46, CMTM6, METTL23, GPX8, LIMA1, RACK1, GPX1, RAD1, SHC1, TMOD3, BIN3, NCBP3, MPRIP, HSP90AB1
Column: molcanres-19-1398-s002.xlsx-Supplementary_Data_2-Number_of_m6A_sites_identified_by_miCLIP_in_RWPE_cells
Caption: mutation (m ≥ 2) and those that mapped to an A residue to generate **Supplementary Data S1**  Supplementary Data

Genes (289): BAZ1B, MIOS, ACP3, MLPH, FAM177A1, VIRMA, TDG, SLC5A3, EGFR, A2M, CCNT2, IGF2, TUBB1, CDS2, WDR4, CAMK2B, HMG20A, GC, ZMIZ1, PLG, GTPBP3, QSOX1, POSTN, EXOC8, HEATR3, DPYSL5, NDC80, XIAP, KLK3, ZFAND6, EFS, PTPN1, MAP7D1, VWA8, TBC1D23, KCNMA1, ITIH3, CROT, DCTN3, NBAS, METTL15, SETD1A, EHMT1, CFAP36, EXOC1, NEK7, ERI3, CHTF18, GNMT, LGALS8, BCL9, SH3BP5L, ITIH1, BLOC1S4, PPP1R3D, FBLN1, HSD11B2, NRXN1, NOB1, PKN2, ZCCHC3, LRATD2, POLR1F, AGR2, NSMCE1, WDR91, COX7C, IGF2BP3, NPEPL1, COL6A1, SFXN2, CASP3, MTM1, ATL2, PTK7, THBS1, ANXA1, HSDL1, RIF1, LPXN, SPON2, CETN2, SRPK2, MYO1B, DNMT1, CALU, RBM5, CRYBG1, GNPAT, SPCS2, GFUS, CENPB, BCAR1, ZWINT, ANO10, MAGEA3, NKTR, PTPMT1, DNAJC10, BASP1, MYL6B, NISCH, AKT1, RAB11FIP5, PLEKHA1, TRRAP, RAPGEF2, COMP, NFAT5, IREB2, S100A13, LGALS3BP, LTF, XPO6, BLOC1S6, AMPD2, CLEC3B, CASTOR2, ITIH2, CASP6, PJA2, KIF1B, GCFC2, DIP2A, CCND3, TMSB4X, ELL, IFIT2, SERPINC1, SUDS3, SAMD4B, LUZP1, COL1A1, IRF3, CTTNBP2NL, RFC1, ISG20L2, ELMO3, DNAH2, CRELD2, SCML2, TNRC6B, TTR, PLEKHB1, DHX40, SERPINF1, TMEM168, ZNF217, NEIL2, TMEM245, UBE3A, CAMK1, ZCCHC8, TUBB4A, MYH1, GDPD1, AFDN, STX18, ARHGAP17, DNAJB4, EHD3, BTD, GABARAPL2, CRYM, CDK4, TCIRG1, TBL1X, TSEN34, SUN2, LRRC1, SFXN4, S100P, NUMB, PLCB4, FYCO1, AFF4, BNIP3L, AAR2, SYT7, MAPK9, DGKH, ZNF460, CCDC167, KXD1, TMEM209, MVB12A, FN1, ARHGAP29, ARHGAP5, MED1, SCAF8, PTP4A2, NGDN, TRIM36, OAZ1, RIOK3, TUBGCP6, PLA2G12A, GIT2, ITGA2, UBE2R2, UBAC1, RBFA, CEP170, AKR1C1, BET1L, ADA, IFIT1, INTS7, C3, DDX10, BORCS5, CAMLG, TRMT5, SMARCD1, PLPP1, C4A, UBR7, PZP, GSN, DVL2, SUGP1, PLPP6, CIAO3, RAB12, RAI1, DPH2, C1orf52, F5, CHD5, MSTO1, SEMA3C, PCDH1, TRAPPC4, ANAPC16, F2, ANKLE2, ACAA2, CD320, AKR1C3, AMFR, POM121C, RETSAT, KDM4B, RPF1, HEATR5B, MAPKAPK3, FNDC3A, C6orf132, INTS1, BUD23, QKI, METTL3, TAOK2, PRR36, IFIT3, MUC16, PDXP, XAB2, AGPS, DPH1, IKBKB, SHROOM3, SH3PXD2B, RHBDD2, FSAF1, VPS37C, SHPK, TBC1D4, RPAIN, ZNF281, SDAD1, PYURF, RIPK1, CACTIN, ZC3H8, PLD3, NF1, TAX1BP1, PUM2, CDC42BPA, HECTD4, RAB27A, CGGBP1, TSC22D4, BCHE, FAM114A2, EHBP1, TPM3
Column: molcanres-19-1398-s002.xlsx-Supplementary_Data_3-Differentially_expressed_proteins_adjusted_P-value_0_05_with_METTL3_knockdown_as_determined_by_mass_spectrometry
Caption: mutation (m ≥ 2) and those that mapped to an A residue to generate **Supplementary Data S1**  Supplementary Data

Genes (48): HLF, ROR1, ZC3H12A, MGST3, SPDEF, PRKAR2B, SESN1, PLPP6, KBTBD11, JRK, PTPRR, DIP2C, ARHGAP28, GRIN3A, CDKN1A, SPON2, TMED5, SLC4A4, PSD3, GSTA1, MESP1, LMLN, GPC6, C9orf72, KCNMA1, RPS6KA2, TMEFF2, INPP5A, ZCCHC24, MAFB, VMP1, FSD1L, BCHE, ATL3, TMTC3, TBC1D4, PIK3R1, ADAM23, UGT2B10, ALCAM, ADAMTS1, ZPLD1, PPM1H, APOLD1, LRATD2, GADD45A, POTEM, TXNDC12
Column: molcanres-19-1398-s002.xlsx-Supplementary_Data_4-Differentially_expressed_genes_adjusted_P-value_0_05_with_METTL3_knockdown_and_10_µM_enzalutamide_treatment_as_determined_by_RNA-seq
Caption: mutation (m ≥ 2) and those that mapped to an A residue to generate **Supplementary Data S1**  Supplementary Data

Genes (23): FADS1, NIPA2, ZNF208, TLCD4, BAG6, MFAP3, BRCA1, BMF, TMEM168, DENND6A, STARD4, RELCH, HSPB1, TUBB, TMEM144, CCDC74A, METTL3, GASK1B, ATP2B1, ST7, NRP1, PTGES3, POLE3
Column: molcanres-19-1398-s002.xlsx-Supplementary_Data_4-Unnamed_1
Caption: mutation (m ≥ 2) and those that mapped to an A residue to generate **Supplementary Data S1**  Supplementary Data

Paper: PMC8349875
